Source: Rummagene, which extracts columns of genes from supplementary tables. Genes are given as human symbols even where the study used another organism, and not in the table's order.

Genes (35): EVA1C, SH3D19, PCID2, SRRT, CACNA1A, MSH5, CNBP, CELF4, DLG4, ACAD9, TOMM40, MARK3, RRAD, KDM2B, BAG6, SMARCA4, TGM1, SSRP1, PCGF2, ALAS1, PCBP2, KMT5C, SYTL2, OSBPL8, SAP30, TNNT2, NCS1, GPBP1, IL21, RYK, PTPN11, DRD2, EFCAB14, GNAS, HNRNPR
Column: gb-2007-8-8-r154.nxml--Unnamed_0
Caption: the splice site regions of GNAS and CACNA1A had been experimentally verified by others [16,**2**]  Validation and quantification of alternative splice variantsGNASPCGF2CNBPFBXO17C21orf63BRUNOL4PCID2TNNT2CACNA1AARS2PCBP2LOC346653

Genes (11): CELF4, PCBP2, PCID2, FBXO17, SRRT, CACNA1A, PCGF2, GNAS, CNBP, EVA1C, TNNT2
Column: gb-2007-8-8-r154.nxml--Splice_junction

Paper: PMC2374985
